Paper: PMC8359357
Gene lists read by software from the paper's tables and supplementary files (Rummagene). Names were converted to human gene symbols, whatever the organism studied; row order is not kept.

Column: AOS-99-e470-s005.docx-0-Patient
Caption: Full‐field electroretinography (ffERG) results were available for 14 eyes of seven patients (Table **S4**)  Table S4. Electrophysiological characteristics of X‐linked juvenile retinoschisis patients  Click here for additional data file
Genes (6): ATP5PF, F3, F5, F7, F8, MAMLD1
